Source: Rummagene, which extracts columns of genes from supplementary tables. Genes are given as human symbols even where the study used another organism, and not in the table's order.

Genes (17): AGTR1, ANGPTL5, ASIP, CKAP4, DSTN, FKBP9, GJA1, KCNH8, MMP20, PANX3, PAX9, PDIA4, PPIC, RCN1, RCN3, TBX3, XDH
Column: ece30005-0848.nxml--Gene_name
Caption: downregulated genes. This limited gene set can be considered as the sword-specific expression profile (Table**3**)  Sword-specific DEGs from the limited gene set (TV and CV, TV and TD, TV and TM) between tissues and treatmentsAGTR1ANGPTL5ANO5 (1 of 2)ASIPBCAN (2 of 2)CKAP4COL10A1 (2 of 2)DSTNECEL1 (1 of 2)FKBP9GFRA1 (1 of 2)GJA1INHBB (1 of 2)KCNH8LURAP1 (1 of 2)MMP20PANX3PAX9PDIA4PMEL (1 of 2)PPICRCN1RCN3SLC13A5 (1 of 2)STAC2 (2 of 2)TBX3TENC1 (2 of 2)TNC (1 of 2)TNC (2 of 2)TRPC6 (1 of 2)TYR (1 of 2)TYRP1 (2 of 2)XDH

Genes (357): AAAS, ABCE1, ABCF2, ACTR1B, ADAM33, ADAMTS10, ADAMTS12, ADAMTS15, ADAMTS16, ADAMTSL2, ADCY5, ADGRD1, ADGRG6, AGTR1, ALG3, AMD1, ANGPT1, ANGPT4, ANGPTL5, AQP1, ARHGEF33, ARHGEF40, ARSJ, ASIP, BAG2, BAG4, BCL2, BCO1, BGN, BOC, BRD10, C1GALT1, CA12, CACNA1C, CALR, CALU, CAMK2N1, CASKIN1, CCDC136, CCNC, CD151, CD276, CDC42EP3, CDK15, CDKN2B, CDO1, CFL2, CGREF1, CHPF, CHRD, CHRDL2, CHST12, CKAP4, CNTNAP5, COL11A2, COL16A1, COL1A2, COL22A1, COL24A1, COL5A1, COL6A1, COL6A3, COL7A1, COPZ2, CORO2B, COX15, CPE, CPN1, CPSF2, CREB3L1, CRELD2, CRTAP, CSPG4, CTHRC1, CYP27B1, DBN1, DCN, DCT, DEF6, DGKD, DHX30, DIO2, DKC1, DLX1, DLX2, DPP3, DSTN, DTNB, DVL2, DYNC1H1, EFEMP2, EHD3, EIF4G2, EMX2, ENAH, ENC1, ENPP2, EPCIP, ERG28, EXOSC4, EXTL1, FAM171A1, FAM193B, FASTKD3, FBLN7, FBN3, FBXO41, FBXO45, FERMT2, FGD1, FGF16, FGF7, FKBP11, FKBP7, FKBP9, FOLH1, FOXD3, FRZB, FSTL1, GALNT2, GBA2, GJA1, GLT8D2, GNAT3, GNB2, GNL3, GPC2, GPR83, GPX8, GREB1L, GSE1, GSS, GXYLT2, HAPLN3, HECTD2, HES4, HEYL, HM13, HMGN3, HOXC13, HSP90B1, HSPA12B, HSPB6, ID4, IFITM5, IGF2, IGFBP2, IGFBP4, IGFLR1, IGSF8, INSC, IRX3, ITGA4, ITGA9, ITGBL1, KANSL3, KAT2A, KBTBD7, KCNAB2, KCNH8, KCNJ13, KCNK5, KCTD6, KIRREL2, KLF10, KLHL21, LATS1, LDAF1, LFNG, LGR4, LHX9, LMAN1L, LMO4, LRFN3, LRP4, LRRC15, LTBP3, LYPD6, LYST, MAB21L1, MAN1A2, MANF, MARCKS, MARK1, MC1R, MEDAG, MEGF6, METTL18, MFAP2, MFSD2B, MGAT4B, MID2, MIMS1, MMP13, MMP2, MMP20, MRC2, MYL1, MYO5A, NEB, NELFE, NEO1, NKAIN1, NME1, NOP2, NOX4, NPM1, NPR2, NT5DC4, NT5E, NUCKS1, NUPR1, OBSCN, OCA2, OLFML1, OPN5, OSR1, P3H1, P3H3, P4HA2, P4HB, PABIR2, PALM, PANX3, PAPPA2, PAPSS2, PARVB, PAX9, PCOLCE2, PDE1B, PDE1C, PDGFC, PDGFRL, PDIA4, PDZRN3, PEAR1, PIK3R1, PITRM1, PKD1, PKDCC, PLA2G4C, PLEKHH1, PLOD1, PLOD2, PLS1, PLTP, PNPLA1, POGLUT1, POGLUT3, POLA1, PPIC, PPP1R14B, PPP2R3A, PRDM16, PRELP, PRKN, PRMT1, PRMT5, PROCA1, PRSS23, PTS, PTX3, PXYLP1, RAB23, RALGDS, RASEF, RASL11B, RCN1, RCN3, RECK, REEP2, RERG, RGMA, RHBDD3, RHEB, RNF157, RPN1, RPUSD4, RRP15, RTCB, RTN1, SBK1, SCARB1, SCUBE1, SCUBE3, SCYL1, SDC2, SEC16B, SEC24D, SELENON, SEMA4C, SEMA7A, SERINC5, SERPINF1, SFRP1, SFRP5, SH3PXD2B, SHC4, SHISAL1, SLC26A1, SLC35B1, SLC39A10, SLC39A7, SLC45A2, SMARCD3, SOCS5, SORCS2, SOX5, SP7, SPARC, SPECC1, SPON2, SSPN, SSR2, SSR4, ST3GAL3, STT3A, SULF1, SUOX, SURF4, SYNGR1, SYPL2, SYTL4, TBX3, TGFB2, TGFBI, THBD, THBS3, TIE1, TMEM130, TMEM254, TMEM26, TMEM59L, TMSB10, TNFRSF21, TOX3, TRAM2, TRPV4, TTC39B, TUBA1A, TXNDC5, UBTF, UGGT2, VAC14, VCAN, VIM, VKORC1, WDR26, WFDC1, XDH, XPO4, XYLT2, ZDHHC2, ZFX, ZIC2, ZIC3, ZNF521
Column: ece30005-0848-sd4.xlsx-Table_S1_tvcv-Unnamed_1
Caption: genes were upregulated, while 789 genes were downregulated in the sword of treated fish (**Table S1**)

Genes (250): ABL2, ACAP1, ACSL4, ACTMAP, ADAMTS10, ADCK2, ADGRG1, ADIPOR2, AIG1, AKT1S1, AMER2, ANXA9, API5, AQP3, ARG2, ARHGAP40, ARHGEF16, ARHGEF26, ARID3A, ARL4A, ARL5C, ASB9, AVPI1, BARX2, BICDL2, BRI3, C2CD2L, CA6, CALCOCO2, CAPN1, CAPN9, CARD11, CD28, CD68, CEBPB, CELSR1, CFAP52, CGAS, CHMP4C, CLIC3, CLTA, COL24A1, COMMD5, COMT, CRACDL, CREB5, CREM, CRTC3, CYB5R4, CYSLTR1, DNMBP, DUSP1, DUSP8, EIF4EBP3, ENPP1, EPB41L4B, EPCAM, EPS8L2, ESYT3, EVI5, EXOSC1, F11R, FA2H, FAT2, FBXO21, FILIP1L, FJX1, FOSB, FOXP2, FRK, FRRS1, FUOM, GALNT7, GAN, GATA3, GDPD3, GLA, GLYCTK, GNA15, GNAT3, GPR137, GPR146, GPR84, GREM1, GRHL3, GSAP, HAS1, HBEGF, HERC3, HHIPL2, HLCS, HOOK1, HOXA3, HUNK, HVCN1, IL31RA, IL34, INPP1, IRF6, ITPKC, ITPR3, ITPRID2, JARID2, JUND, KCNK1, KLF4, KLHL24, KNG1, KRT37, LAMB2, LCK, LCP1, LGALS3BP, LGMN, LIPG, LPAR3, LTA4H, LUZP1, LYVE1, MAP3K6, MAP3K8, MBNL3, MCL1, MDM2, MEIS2, MFSD8, MGAT5, MIA, MICAL1, MIIP, MKNK1, MN1, MNT, MPEG1, MRS2, MTG2, MYCN, MYO5C, NADK, NAGLU, NBEAL2, NCF1, NCOA1, NDUFS5, NHSL1, NIPAL3, NOL7, NPRL2, NR4A3, NRBP2, NRM, NTF3, NUDT8, ODC1, OVOL2, P2RX1, P2RY10, PALM3, PAQR5, PARP14, PCDH20, PCTP, PDCD4, PDZD11, PHLDB3, PIH1D1, PIM3, PLA2G4A, PLA2G6, PLCB3, PLEK2, PLEKHN1, POF1B, PPIE, PPP1R15B, PRDX2, PRICKLE3, PRKCH, PRKD2, PTDSS2, PYGL, RASSF6, RBCK1, RD3L, RHPN2, RIPOR2, RNF103-CHMP3, RNF152, RPL30, RPS6KA3, RTL9, SACK1E, SACK1F, SAMD10, SEC23B, SELENOP, SHISA5, SIGIRR, SIK1, SIRT5, SLA2, SLC16A12, SLC16A4, SLC25A33, SLC35E4, SLC38A2, SLC44A4, SLC6A7, SLC7A8, SLC9D1, SLCO2B1, SLITRK6, SOX2, SOX3, SP140L, SP9, SPATA13, SPATS2, SPECC1, SPIDR, SPSB1, SPTSSA, ST6GAL2, SYNJ1, TAGAP, TAMALIN, TANGO2, TCEA3, TCIM, TFAP2C, TLR9, TMEM263, TMEM71, TMPRSS13, TMPRSS4, TNMD, TRIB3, TRIM62, TRMT10B, TSPAN15, TSPAN8, UGT8, VAMP8, VEGFA, WDFY4, WNK3, WNT4, YPEL3, ZDHHC21, ZFP36
Column: ece30005-0848-sd4.xlsx-Table_S1_tvcv-Unnamed_6
Caption: genes were upregulated, while 789 genes were downregulated in the sword of treated fish (**Table S1**)

Genes (1261): A2M, AADACL2, AAR2, AATF, ABCE1, ACLY, ACP6, ACTL6A, ACTR1B, ADAM33, ADAMTS1, ADAMTS10, ADAMTS12, ADAMTS14, ADAMTS15, ADAMTS16, ADAMTS17, ADAMTS20, ADAMTS3, ADAMTSL1, ADAMTSL2, ADCY5, ADD2, ADGRD1, ADGRG6, ADGRL4, ADPGK, ADPRM, ADPRS, AFG2B, AGPAT3, AGPAT5, AGTR1, AGTR2, AJUBA, AKAP1, AKAP10, AKAP17A, ALDH1L2, ALG2, ALG3, ALG5, ALG9, AMD1, AMMECR1, ANAPC11, ANGPT2, ANGPT4, ANGPTL2, ANGPTL5, ANGPTL7, ANKFN1, ANKFY1, ANKLE1, ANKMY2, ANKRD49, ANKRD54, ANKS6, ANP32D, ANXA6, AP1M1, AP3D1, AP4M1, AP5Z1, APBA3, APEX1, API5, APOA1, APPBP2, AQP1, ARAP3, ARHGAP1, ARK2N, ARL2, ARL3, ARL4C, ARL5B, ARMC10, ARMC6, ARNT2, ARSJ, ASB16, ASB7, ASH2L, ASIP, ASPH, ASTN2, ASXL1, ATF7IP, ATOX1, ATP23, ATRX, ATXN1L, AUH, AURKA, AUTS2, B3GALNT2, B3GAT3, B3GNT9, B4GALT1, B4GALT7, BAG2, BAG4, BAZ1B, BCKDK, BCL2, BCL6B, BCL7B, BCL9, BGN, BLMH, BLOC1S4, BLTP3A, BMP8A, BMPER, BMS1, BNC2, BOC, BOD1, BRD7, BRI3BP, BRPF1, BTBD7, C14orf119, C1D, C1GALT1, C1QTNF5, C1orf74, C2orf68, C5orf24, C6orf120, C9orf78, CABLES1, CACNA1C, CACNB2, CACUL1, CACYBP, CALR, CALR3, CALU, CAMK2N1, CAP2, CARS1, CASKIN1, CBFA2T2, CBX5, CCBE1, CCDC127, CCDC50, CCDC80, CCDC86, CCNB1, CCNC, CCNF, CCNJL, CCZ1B, CD276, CD44, CDC16, CDC20, CDC27, CDC7, CDCA7, CDH23, CDK2, CDK2AP1, CDK5, CDK5RAP3, CDK7, CDK8, CDKN2B, CDO1, CDON, CENPH, CEP135, CEP78, CEP85L, CERCAM, CFL2, CGREF1, CHAF1A, CHPF, CHPF2, CHPT1, CHRD, CHRDL2, CHST11, CHST12, CHST14, CILP, CISD2, CKAP4, CLCN5, CLGN, CLIP2, CLTCL1, CLTRN, CMPK1, CMTM7, CNN1, CNPY2, CNPY4, CNRIP1, CNTLN, COL11A2, COL16A1, COL17A1, COL1A2, COL22A1, COL23A1, COL5A1, COL6A1, COL6A3, COL7A1, COMMD4, COP1, COPB1, COPE, COPS6, COPZ2, COX15, CPA3, CPA6, CPE, CPN1, CPSF2, CPSF4, CPSF7, CPT2, CPTP, CREB3L1, CRELD2, CRH, CRTAP, CSE1L, CSNK2A1, CSPG4, CSRNP2, CSRP1, CSTF1, CTHRC1, CTNNBIP1, CTPS1, CTSF, CTSK, CTU1, CXCR5, CYB561D1, CYP1A2, CYP20A1, CYP26B1, CYP27B1, CYP8B1, DAAM2, DACT1, DACT3, DAD1, DAGLA, DAP, DARS2, DBN1, DCAF7, DCLRE1B, DCN, DCPH1, DCPS, DCTN2, DCTN5, DCXR, DDIT3, DDO, DDOST, DDX1, DDX10, DDX19A, DEF6, DENND6B, DENR, DESI2, DEXI, DHX29, DHX30, DIO2, DIPK2A, DISC1, DKC1, DKK2, DLX1, DLX2, DLX5, DLX6, DNAJA4, DNAJB11, DNAJC18, DNAJC2, DNAJC25, DNAJC3, DNMT3B, DPM3, DPP3, DPYSL3, DRAXIN, DRG1, DSE, DSEL, DSTN, DVL2, E2F3, E4F1, EBAG9, EBNA1BP2, ECRG4, EDARADD, EDC3, EDIL3, EDN1, EED, EFEMP2, EFTUD2, EHD3, EHMT2, EID3, EIF1AD, EIF2S2, EIF4A3, EIF4ENIF1, EIF4G2, EIF4G3, EIF5, ELAVL1, ELMOD3, ELOVL5, EMC1, EMC8, EMX2, ENPP2, ENPP5, ENY2, EOGT, EPCIP, EPHA3, EPHX1, ERCC6L2, ERG28, ERGIC1, ERLIN2, ERP44, EVX1, EXOSC2, EXOSC4, EXOSC6, EXTL3, EZH2, FAM114A1, FAM168A, FAM171A1, FAM171A2, FAM174B, FAM193B, FAM234B, FAM53C, FAM86B2, FANCD2, FASTKD3, FASTKD4, FBL, FBLN5, FBN3, FBXL15, FBXL20, FBXL7, FBXO22, FBXO45, FBXO5, FBXW2, FCF1, FEN1, FERMT2, FGD1, FGF7, FGFR3, FH, FKBP11, FKBP2, FKBP7, FKBP9, FKBPL, FLI1, FMNL3, FNDC1, FOLH1, FOXD3, FRAS1, FRMD4A, FRZB, FSTL1, FTSJ3, FUT8, FYRD1, FZD4, G3BP1, GABBR1, GABPA, GAL3ST4, GALNT1, GALNT11, GALNT16, GALNT2, GAS2, GASK1A, GATAD1, GATAD2B, GDE1, GDI1, GFPT2, GFRA2, GGNBP2, GINS4, GJA1, GKAP1, GLI3, GLRX5, GLT8D2, GMCL1, GMEB1, GMPR2, GNB2, GNL3, GNPTAB, GNPTG, GOLGA3, GOLM1, GOLPH3, GORAB, GPAM, GPANK1, GPATCH11, GPATCH2, GPC2, GPC4, GPN3, GPR153, GPR161, GPR176, GPR180, GPR63, GPR83, GPSM1, GPX7, GPX8, GRB14, GREB1L, GRM8, GSE1, GSK3B, GSS, GTF2H1, GULP1, GXYLT2, GZF1, H2AX, H2AZ1, H2AZ2, HADHA, HARBI1, HAUS1, HDAC8, HDHD5, HEATR3, HES4, HEYL, HM13, HMBS, HMGCS1, HMGN3, HNRNPH1, HOXA9, HOXC10, HOXC11, HOXC9, HOXD12, HP1BP3, HPDL, HPSE2, HSD11B2, HSD3B2, HSP90B1, HSPA12B, HSPA5, HTRA3, HYAL4, HYOU1, ID4, IFITM5, IFRD2, IFT74, IGF2, IGF2BP3, IGFBP4, IGFLR1, IGSF8, IKBIP, IL17D, IMMT, IMP3, IMP4, IMPDH2, ING2, INSC, INTS2, INVS, IPO4, IPO9, IQGAP2, IRX3, ITGA4, ITGA9, ITPA, JADE3, JMJD8, KANSL3, KAT2A, KAZALD1, KBTBD11, KBTBD4, KBTBD7, KBTBD8, KCNAB2, KCNAB3, KCNJ13, KCNK5, KCNN3, KCTD15, KCTD6, KDELR3, KDSR, KIF16B, KIF22, KIF3B, KIF7, KLHL21, KLHL28, KRTCAP2, L3HYPDH, LACTB, LAMA1, LARS1, LAS1L, LATS1, LBR, LCORL, LEF1, LEPROTL1, LGALSL, LGR4, LHFPL2, LHPP, LHX2, LHX9, LIMD1, LIX1L, LLGL1, LMAN1L, LMF2, LMNB1, LMNB2, LMO4, LMX1B, LOXL3, LPAR1, LPL, LRFN3, LRIG3, LRP4, LRPAP1, LRRC15, LRRC28, LRRC59, LSM3, LTBP3, LTK, LUM, LYPD6, MAB21L1, MAB21L2, MAMDC2, MAN1A2, MANF, MARCKS, MARK1, MATCAP1, MBD5, MBTPS1, MCAT, MCM10, MCM2, MCM3, MCM4, MCM5, MCM6, MCM7, MDK, MECOM, MED11, MED18, MED24, MED29, MEDAG, MEF2A, MEMO1, MEOX2, METTL1, METTL14, METTL18, METTL26, METTL3, MEX3C, MFAP2, MGAT2, MIA3, MID2, MIF4GD, MIPOL1, MIS12, MIS18A, MIX23, MKX, MLLT1, MLLT3, MLXIP, MMD, MMD2, MMGT1, MMP13, MMP2, MMP20, MMP9, MOGS, MOV10L1, MPHOSPH10, MPHOSPH6, MPHOSPH9, MPV17, MRAS, MRC2, MRM3, MRPL17, MRPL20, MRPL27, MRPL28, MRPL30, MRPL32, MRPL43, MRPL44, MRPL54, MRPL55, MRPS14, MRPS25, MSI1, MSX1, MTA1, MTA2, MTF2, MTFR1, MTMR11, MUSK, MXD3, MXRA7, MYDGF, MYG1, MYL9, MYO19, MYO1B, NAA38, NARF, NAXD, NBL1, NCBP3, NCKIPSD, NDUFS5, NELFE, NEO1, NGDN, NGRN, NHEJ1, NHSL2, NIFK, NIT2, NKAIN1, NKD2, NLE1, NME3, NNT, NOC2L, NOC3L, NOG, NONO, NOP58, NOX4, NPAT, NPHP4, NPLOC4, NPM1, NPR2, NR2F1, NRARP, NRF1, NRIP1, NT5C3B, NT5E, NTN1, NUCKS1, NUDC, NUDT1, NUDT19, NUDT2, NUMA1, NUP107, NUP37, NUP43, NUP85, NUP93, NUPR1, NUS1, NXN, ODAD1, OGFRL1, OLFML1, ORC1, OSGIN1, OSR2, OTOR, P2RY6, P3H1, P3H3, P4HA2, P4HA3, P4HB, PABIR2, PABPN1, PAK1, PALD1, PAMR1, PANX3, PAPPA, PAPPA2, PAPSS1, PAPSS2, PARN, PARVB, PATZ1, PAX9, PBK, PCBP3, PCDHGC5, PCGF2, PCK1, PCOLCE2, PCYOX1, PCYOX1L, PDCD5, PDE1C, PDGFC, PDGFRL, PDIA4, PDIA5, PDIA6, PDK3, PDLIM4, PDZRN3, PEAR1, PELP1, PES1, PEX13, PEX2, PFDN5, PFKFB3, PGP, PHAX, PHB1, PHF12, PHF13, PHF23, PHF3, PHF5A, PIGW, PIK3C2G, PIK3R1, PITRM1, PKD1, PKDCC, PLA1A, PLA2G4C, PLEKHH1, PLEKHM2, PLOD1, PLOD2, PLPP5, PLTP, PNPO, PNPT1, PODN, POFUT1, POFUT2, POGLUT1, POGLUT3, POLD1, POLDIP3, POLE, POLR1G, POLR2C, POLR2G, POLR3E, POMGNT2, POR, PPAT, PPIB, PPIC, PPIG, PPIL1, PPIL3, PPM1G, PPP1R14B, PPP1R14C, PPP1R26, PPP1R3B, PPP1R8, PPP2R3A, PPP5C, PRAM1, PRAME, PRDM16, PRDX1, PRDX4, PRELID1, PRELP, PREP, PRKAG1, PRKAR1B, PRMT1, PRMT5, PROSER1, PRPF19, PRRC1, PRRC2C, PRRX1, PSD2, PSMA1, PSMA2, PSMA3, PSMA4, PSMA5, PSMB1, PSMB2, PSMB3, PSMB5, PSMB6, PSMB7, PSMC4, PSMC6, PSMD1, PSMD11, PSMD3, PSMD5, PSMD8, PSME3, PSMG4, PSPC1, PSTK, PTGES2, PTK7, PTMS, PTPN1, PTTG1, PUS1, PUS10, PXDC1, PXDN, PXYLP1, PYCR3, PYGO2, PYM1, QNG1, QTRT1, RAB22A, RAB23, RAB28, RAB30, RAB31, RAB8B, RAD9A, RAI2, RALGDS, RANBP1, RAP2A, RAPGEF3, RASA3, RASIP1, RASL11B, RAVER1, RBBP4, RBBP5, RBIS, RBM12, RBM15B, RBM48, RCC2, RCN1, RCN3, RCOR1, RECK, REPS2, RFLNB, RFNG, RFWD3, RGCC, RGMA, RGMB, RHBDD3, RHEB, RINT1, RNF157, RNF175, RNF20, RNF220, RNPS1, ROGDI, ROR1, RORA, RPA3, RPN1, RPN2, RPUSD4, RRAS2, RRP15, RRP36, RRP8, RSPO2, RSRC2, RTCA, RTCB, RTKN, RTN4, RTRAF, RUVBL2, RWDD4, RYBP, S100A13, SAE1, SALL1, SARNP, SAV1, SBK1, SCAF11, SCAMP4, SCARA5, SCARB1, SCARF2, SCUBE3, SCYL1, SDC2, SDCBP2, SDF2, SEC11A, SEC13, SEC16B, SEC22A, SEC23A, SEC23IP, SEC24D, SEL1L, SELENON, SEMA4C, SEMA5A, SEMA6A, SENP3, SEPHS1, SERINC5, SETD3, SETD7, SF3B2, SF3B3, SF3B4, SFI1, SFRP1, SFRP5, SGCB, SGSH, SH3PXD2B, SHC4, SHISA4, SHISAL1, SHOX, SIAH1, SIGMAR1, SIN3B, SIRT1, SIRT4, SIVA1, SIX5, SLC16A2, SLC25A17, SLC25A18, SLC25A34, SLC27A4, SLC30A7, SLC30A9, SLC31A1, SLC35A1, SLC35B1, SLC35B4, SLC35E3, SLC35G1, SLC38A4, SLC39A11, SLC39A13, SLC39A7, SLC39A9, SLC6A8, SLC7A4, SLC7A6, SLIT3, SLX9, SMAD4, SMAP2, SMARCA4, SMARCAD1, SMARCC2, SMN2, SMO, SMPD2, SNAPC3, SNF8, SNRNP35, SNRNP40, SNRPA, SNRPD2, SNRPD3, SNRPF, SNU13, SNX21, SOCS6, SOD1, SORCS2, SOX18, SP7, SPAG16, SPARC, SPCS1, SPCS2, SPECC1L, SPON2, SPOPL, SPRYD4, SQLE, SRD5A1, SRM, SRP9, SRPX, SRPX2, SSBP1, SSPN, SSR2, SSR4, SSU72, ST3GAL3, ST8SIA2, STAB2, STAC, STAM, STAU1, STIP1, STK3, STK36, STOML2, STOX1, STRAP, STT3A, SUFU, SUMF2, SUOX, SUPV3L1, SURF4, SUV39H1, SVEP1, SYPL2, SYT11, SYTL4, TAF10, TAF5L, TAF6, TAS1R3, TBC1D20, TBCB, TBCC, TBL2, TBX15, TBX3, TCEANC2, TCERG1, TCF15, TCF7, TCF7L1, TCP11L1, TDRD3, TECTB, TEX10, TFAM, TFDP3, TFG, TGDS, TGFB2, TGFBI, TGFBRAP1, TGM2, THADA, THBD, THBS3, THOC5, THSD4, TICAM1, TIE1, TIMCC, TIMM10, TIMM13, TIMM50, TIMP4, TIPE1, TIPE3, TK1, TLL1, TM4SF18, TMCO1, TMED2, TMED3, TMEM106C, TMEM145, TMEM147, TMEM167A, TMEM169, TMEM183A, TMEM254, TMEM26, TMEM267, TMEM268, TMEM39A, TMEM59L, TMEM64, TMPO, TMSB10, TNFAIP6, TNFRSF19, TNFRSF21, TOR2A, TOR4A, TP53BP1, TP53I3, TP53INP2, TRAM1L1, TRAM2, TRIB2, TRIM41, TRIM59, TRMT112, TRNT1, TRPS1, TRPV4, TRPV6, TSLIG3A, TSN, TSNAX, TSPAN6, TTC1, TTC27, TTC39B, TTF2, TTK, TTL, TTLL11, TUBA1A, TWIST1, TWIST2, TXNDC12, TXNDC5, TXNL4A, UAP1, UBA2, UBA5, UBAC1, UBE2G1, UBE2I, UBL4B, UBXN1, UCHL5, UCK1, UGGT2, UMPS, UNC13C, USP10, USP5, USPL1, UTP15, UTP3, VASH1, VASH2, VCAN, VCPIP1, VEGFD, VEZF1, VKORC1, VKORC1L1, VPS26A, VPS4A, VWA8, WARS2, WASF1, WDCP, WDR26, WDR36, WDR4, WDR5, WDR53, WDR54, WDR77, WHAMM, XKR3, XPC, XPNPEP3, XPO4, XPO5, XRCC3, ZBTB3, ZBTB5, ZC3H10, ZC3H13, ZC3H18, ZC4H2, ZCCHC10, ZCCHC8, ZDHHC13, ZDHHC6, ZDHHC8, ZFP64, ZFX, ZGPAT, ZIC2, ZMPSTE24, ZNF148, ZNF341, ZNF367, ZNF414, ZNF451, ZNF518B, ZNF521, ZNF618, ZNF652, ZNF821, ZNF830, ZNG1A, ZNHIT3, ZNRD2
Column: ece30005-0848-sd4.xlsx-Table_S4_tgcg-Unnamed_1
Caption: genes were upregulated, while 789 genes were downregulated in the sword of treated fish (**Table S1**)

Paper: PMC4338968 (part 1 of 2)
